Paper: PMC9431701
Gene lists read by software from the paper's tables and supplementary files (Rummagene). Names were converted to human gene symbols, whatever the organism studied; row order is not kept.

Column: jciinsight-7-159775-s093.xlsx-Sheet1-Somamer
Caption: Supplemental table 1
Genes (1219): A2M, ABL1, ABL2, ACAN, ACE2, ACP1, ACP5, ACVR1B, ACVRL1, ACY1, ADAM12, ADAM9, ADAMTS1, ADAMTS13, ADAMTS15, ADAMTS4, ADAMTS5, ADCYAP1, ADGRE2, ADGRG5, ADIPOQ, ADM, ADSL, AFM, AFP, AGER, AGR2, AGRP, AGT, AHSG, AIF1, AIMP1, AIP, AK1, AKR1A1, AKR7A2, AKT2, ALB, ALCAM, ALDOA, AMH, AMIGO2, AMN, ANG, ANGPT1, ANGPT2, ANGPT4, ANGPTL3, ANGPTL4, ANK2, ANP32B, ANXA1, ANXA2, ANXA5, ANXA6, APCS, APOA1, APOB, APOD, APOE, APOL1, APOM, APP, AREG, ARG1, ARID3A, ARPP19, ARSA, ARSB, ARTN, ASAH2, ASGR1, ATP5F1B, ATP5PO, AURKA, AURKB, AZU1, B2M, BAD, BCAM, BCAN, BCAR3, BCL2, BCL2A1, BCL2L1, BCL2L2, BCL6, BDNF, BGLAP, BGN, BID, BIRC3, BIRC5, BIRC7, BMP1, BMP10, BMP6, BMP7, BMPER, BMPR1A, BMPR2, BMX, BOC, BPI, BRF1, BSG, BST1, BTC, BTK, C1QBP, C1R, C2, C3, C5, C6, C7, C9, CA1, CA10, CA13, CA2, CA3, CA4, CA6, CA7, CA9, CADM1, CADM3, CALR, CAMK1, CAMK1D, CAMK2A, CAMK2B, CAMK2D, CAMKK1, CAPG, CASP10, CASP2, CASP3, CAST, CAT, CBX5, CCDC80, CCL1, CCL11, CCL13, CCL14, CCL15, CCL16, CCL17, CCL18, CCL19, CCL2, CCL20, CCL21, CCL22, CCL23, CCL24, CCL25, CCL26, CCL27, CCL28, CCL3, CCL3L1, CCL4L1, CCL5, CCL7, CCL8, CCN2, CCN4, CCN6, CCNB1, CD109, CD163, CD177, CD200, CD200R1, CD207, CD209, CD22, CD226, CD244, CD27, CD274, CD300C, CD33, CD36, CD38, CD4, CD40LG, CD47, CD48, CD55, CD59, CD5L, CD63, CD70, CD80, CD83, CD84, CD86, CD93, CDC37, CDC42BPB, CDH1, CDH12, CDH15, CDH2, CDH3, CDH5, CDH6, CDKN1B, CDNF, CDON, CEBPB, CFB, CFC1, CFD, CFH, CFHR5, CFI, CFL1, CFP, CHEK1, CHEK2, CHGA, CHI3L1, CHIT1, CHKB, CHL1, CHRDL1, CHST15, CHST2, CHST6, CKAP2, CKB, CKM, CLC, CLEC11A, CLEC1B, CLEC4M, CLEC7A, CLIC1, CLU, CMA1, CMPK1, CNDP1, CNDP2, CNTF, CNTFR, CNTN1, CNTN2, CNTN4, CNTN5, COL18A1, COL23A1, COL8A1, COLEC11, COLEC12, COMMD7, COTL1, CPB2, CPE, CPNE1, CRELD1, CRIPTO, CRISP3, CRK, CRLF2, CRP, CRTAM, CRYZL1, CSF1, CSF1R, CSF2, CSF3, CSF3R, CSK, CSNK2A1, CSRP3, CST1, CST2, CST3, CST4, CST5, CST6, CST7, CTF1, CTLA4, CTSA, CTSB, CTSC, CTSD, CTSE, CTSF, CTSG, CTSH, CTSS, CTSV, CTSZ, CX3CL1, CXCL1, CXCL10, CXCL11, CXCL12, CXCL13, CXCL16, CXCL5, CXCL6, CXCL8, CXCL9, CYCS, CYP3A4, DAPK2, DBNL, DCN, DCTN2, DCTPP1, DDC, DDR1, DDR2, DDX19B, DHH, DIABLO, DKK1, DKK3, DKK4, DKKL1, DLL1, DLL4, DNAJB1, DNAJC19, DPP7, DPT, DSC2, DSC3, DSCAM, DSG1, DUSP3, DYNLL1, DYNLRB1, DYRK3, ECE1, ECM1, EDA, EDA2R, EDAR, EEF1B2, EFEMP1, EFNA2, EFNA3, EFNA4, EFNA5, EFNB1, EFNB2, EFNB3, EGF, EGFR, EHMT2, EIF4A3, EIF4EBP2, EIF4G2, EIF4H, EIF5, EIF5A, ELANE, ENG, ENO1, ENO2, ENPP7, ENTPD1, ENTPD3, ENTPD5, EPB41, EPHA1, EPHA10, EPHA2, EPHA3, EPHA5, EPHB2, EPHB4, EPHB6, EPO, EPOR, EPS15L1, ERAP1, ERBB2, ERBB3, ERBB4, EREG, ERP29, ESAM, ESD, ESM1, ESR1, ETHE1, F10, F11, F2, F3, F5, F7, F9, FABP1, FABP3, FABP5, FAM107A, FAM107B, FAM3B, FAM3D, FAP, FAS, FASLG, FCAR, FCER2, FCGR1A, FCGR2A, FCGR2B, FCGR3B, FCN1, FCN2, FCN3, FCRL3, FER, FETUB, FGF1, FGF10, FGF12, FGF16, FGF17, FGF18, FGF19, FGF2, FGF20, FGF23, FGF4, FGF5, FGF6, FGF7, FGF8, FGF9, FGFR1, FGFR2, FGFR3, FGFR4, FGG, FGR, FLRT1, FLRT2, FLRT3, FLT3, FLT3LG, FLT4, FN1, FOLH1, FRZB, FST, FSTL1, FSTL3, FTCD, FUT3, FUT5, FYN, GAPDH, GAS1, GCG, GCKR, GDF11, GDF15, GDF2, GDF5, GDF9, GDI2, GDNF, GFAP, GFRA1, GFRA2, GFRA3, GH1, GHR, GHRL, GNLY, GNS, GOT1, GP1BA, GP6, GPC2, GPC3, GPC5, GPC6, GPD1, GPI, GPNMB, GPT, GRAP2, GRB2, GREM1, GRK2, GRN, GRP, GSN, GSTA3, GSTP1, GZMA, GZMB, GZMH, H1-2, H2AC25, H2AZ1, H2BC21, H3C1, HAAO, HAMP, HAPLN1, HAT1, HAVCR2, HBEGF, HCK, HDAC8, HDGFL2, HEMK2, HGF, HGFAC, HHLA2, HIBADH, HIF1A, HINT1, HIPK3, HJV, HK1, HK2, HMGB1, HMGCR, HMGN1, HMOX2, HNRNPA2B1, HNRNPAB, HNRNPK, HP, HPGD, HPX, HRG, HS6ST1, HSD17B1, HSD17B10, HSP90AB1, HSPA1A, HSPA8, HSPB1, HSPD1, HTRA2, IBSP, ICAM1, ICAM2, ICAM3, ICAM5, ICOS, ICOSLG, IDE, IDS, IDUA, IFNA10, IFNA2, IFNA7, IFNAR1, IFNB1, IFNG, IFNGR1, IFNGR2, IFNL1, IFNL2, IGF1, IGF1R, IGF2R, IGFBP1, IGFBP2, IGFBP3, IGFBP4, IGFBP5, IGFBP6, IGFBP7, IL10, IL10RA, IL10RB, IL11, IL12RB1, IL12RB2, IL13, IL13RA1, IL15RA, IL16, IL17A, IL17B, IL17D, IL17F, IL17RA, IL17RB, IL17RC, IL17RD, IL18BP, IL18R1, IL18RAP, IL19, IL1A, IL1B, IL1R1, IL1R2, IL1RAP, IL1RAPL2, IL1RN, IL2, IL20, IL20RA, IL22, IL22RA1, IL22RA2, IL23R, IL24, IL25, IL27RA, IL2RA, IL2RG, IL3, IL33R, IL34, IL36A, IL36B, IL36R, IL37, IL3RA, IL4, IL4R, IL5, IL5RA, IL6, IL6R, IL6ST, IL7, IL7R, IL9, IMPDH1, IMPDH2, ING1, INHBA, INS, INSR, IRF1, ISG15, ISLR2, ITIH4, JAG1, JAG2, JAK2, JAM2, JAM3, JAML, JUN, KAT6A, KDR, KEAP1, KIF23, KIR2DL4, KIR3DL2, KIR3DS1, KIRREL3, KIT, KLK11, KLK12, KLK13, KLK14, KLK3, KLK4, KLK5, KLK6, KLK7, KLK8, KLKB1, KLRF1, KLRK1, KNG1, KPNA2, KPNB1, KRAS, KREMEN2, KRT18, KYNU, L1CAM, LAG3, LAYN, LBP, LCK, LCMT1, LCN2, LCORL, LDHB, LDLR, LEP, LEPR, LGALS2, LGALS3, LGALS3BP, LGALS4, LGALS7, LGALS8, LGALS9, LGMN, LIFR, LILRB1, LILRB2, LIN7B, LMAN2, LMNB1, LPO, LRIG3, LRP1, LRP1B, LRP8, LRPAP1, LRRK2, LRRTM1, LRRTM3, LSAMP, LTA, LTA4H, LTBP4, LTBR, LTF, LUM, LY86, LY9, LYN, LYPD3, LYVE1, LYZ, MAP2K1, MAP2K2, MAP2K3, MAP2K4, MAPK1, MAPK11, MAPK12, MAPK13, MAPK14, MAPK3, MAPK8, MAPK9, MAPKAPK2, MAPKAPK3, MAPKAPK5, MAPT, MASP1, MATK, MATN2, MATN3, MB, MBD4, MBL2, MCL1, MDH1, MDK, MDM2, MED1, MEPE, MET, METAP1, METAP2, MFGE8, MFRP, MIA, MICA, MICB, MIF, MMEL1, MMP1, MMP10, MMP12, MMP13, MMP14, MMP16, MMP17, MMP2, MMP3, MMP7, MMP8, MMP9, MPL, MPO, MRC1, MRC2, MSLN, MSN, MSR1, MST1, MST1R, MSTN, MUC1, MYBPC1, MYC, NAAA, NACA, NAGK, NAMPT, NANOG, NAPA, NBL1, NCAM1, NCK1, NCR1, NCR2, NCR3, NEGR1, NGF, NID1, NID2, NLGN4X, NME1, NME2, NMT1, NOG, NOTCH1, NOTCH2, NOTCH3, NPPA, NPPB, NR1D1, NR3C1, NRCAM, NRG1, NRG4, NRP1, NRXN1, NRXN3, NSFL1C, NTF3, NTF4, NTN1, NTN4, NTRK1, NTRK2, NTRK3, NUDCD3, NXPH1, OAS1, OCIAD1, OLFM4, OLR1, OMD, OPCML, OSM, P4HB, PA2G4, PAFAH1B2, PAK3, PAK5, PAK6, PAPPA, PARK7, PCNA, PCSK7, PCSK9, PDCD1LG2, PDE11A, PDE1A, PDE2A, PDE3A, PDE4D, PDE5A, PDE7A, PDE9A, PDGFA, PDGFB, PDGFC, PDGFRA, PDGFRB, PDIA3, PDK1, PDPK1, PDXK, PDXP, PEBP1, PECAM1, PES1, PEX5, PF4, PFDN5, PGAM1, PGD, PGF, PGK1, PGLYRP1, PGM1, PI3, PIANP, PIAS4, PIGR, PIK3CG, PIM1, PKM, PLA2G10, PLA2G1B, PLA2G2A, PLA2G2E, PLA2G5, PLA2G7, PLAT, PLAU, PLAUR, PLCG1, PLG, PLK1, PLXNB2, PLXNC1, POMC, PON1, POR, POSTN, PPA1, PPBP, PPIA, PPIB, PPID, PPIE, PPIF, PPP3R1, PPY, PRDX1, PRDX5, PRDX6, PRKACA, PRKCA, PRKCB, PRKCD, PRKCG, PRKCI, PRKCQ, PRKCZ, PRL, PRLR, PROC, PROK1, PROS1, PRSS1, PRSS2, PRSS22, PRSS27, PRSS3, PRTN3, PSMA1, PSMA2, PSMA6, PSMD7, PSME1, PSME3, PSPN, PTEN, PTGS2, PTH, PTHLH, PTK2, PTK6, PTN, PTPN1, PTPN11, PTPN2, PTPN6, PYY, RAC1, RAC3, RAD51, RAN, RARRES2, RASA1, RB1, RBM39, RBP4, REG1A, REG4, RELT, REN, RET, RETN, RGMA, RGMB, RNASEH1, RNF43, ROBO2, ROBO3, ROR1, RPS27A, RPS3, RPS3A, RPS6KA3, RPS6KA5, RPS7, RPSA, RSPO2, RSPO3, RSPO4, RTN4R, RXFP1, S100A12, S100A4, S100A6, S100A7, S100A9, SAA1, SBDS, SCARB2, SCARF1, SCARF2, SCGB2A1, SCT, SECTM1, SELE, SELL, SELP, SEMA3A, SEMA3E, SEMA5A, SEMA6A, SEMA6B, SERPINA1, SERPINA10, SERPINA3, SERPINA4, SERPINA5, SERPINA6, SERPINA7, SERPINC1, SERPIND1, SERPINE1, SERPINE2, SERPINF1, SERPINF2, SERPING1, SET, SEZ6L2, SFN, SFRP1, SFTPD, SGTA, SH2D1A, SHBG, SHC1, SHH, SIGLEC1, SIGLEC14, SIGLEC6, SIGLEC7, SIGLEC9, SIRPA, SIRT2, SKP1, SLAMF6, SLAMF7, SLC25A18, SLITRK1, SLITRK5, SLPI, SMAD2, SMAD3, SMOC1, SMPDL3A, SNAP25, SNCA, SNRPF, SNX4, SOD1, SOD2, SOD3, SORCS2, SOST, SPARC, SPARCL1, SPHK1, SPHK2, SPINT1, SPINT2, SPOCK1, SPOCK2, SPON1, SPP1, SPTAN1, SRC, SSRP1, SST, STAB2, STAT1, STAT3, STAT6, STC1, STIP1, STK16, STK17B, STUB1, STX1A, SUMO3, SYNCRIP, TACSTD2, TAGLN2, TBK1, TBP, TEC, TEK, TF, TFF1, TFF2, TFF3, TFPI, TG, TGFB1, TGFB2, TGFB3, TGFBI, TGFBR2, TGFBR3, TGM3, THBS1, THBS2, THBS4, THPO, TIE1, TIMP1, TIMP2, TIMP3, TK1, TKT, TLR2, TLR4, TMPRSS15, TNC, TNF, TNFAIP6, TNFRSF10A, TNFRSF10B, TNFRSF10D, TNFRSF11A, TNFRSF11B, TNFRSF12A, TNFRSF13B, TNFRSF13C, TNFRSF14, TNFRSF17, TNFRSF18, TNFRSF19, TNFRSF1A, TNFRSF1B, TNFRSF21, TNFRSF4, TNFRSF6B, TNFRSF8, TNFRSF9, TNFSF11, TNFSF12, TNFSF13B, TNFSF14, TNFSF15, TNFSF18, TNFSF4, TNFSF8, TNFSF9, TNNI2, TNNI3, TNNT2, TOP1, TP53, TPI1, TPM1, TPM2, TPM4, TPO, TPSB2, TPSG1, TPT1, TSLP, TXNDC12, TYK2, TYMS, TYRO3, UBB, UBC, UBE2G2, UBE2I, UBE2L3, UBE2N, UCHL1, UFC1, UFM1, ULBP1, ULBP2, ULBP3, UNC5C, UNC5D, USP25, VAV1, VCAM1, VEGFA, VEGFC, VEGFD, VIP, VSIR, VTA1, VTN, VWF, WFIKKN1, WFIKKN2, WIF1, WNK3, WNT7A, XCL1, XPNPEP1, XRCC6, YES1, YWHAB, YWHAE, YWHAQ, YWHAZ, ZAP70, ZNRF3
